Paper: PMC6161062
Gene lists read by software from the paper's tables and supplementary files (Rummagene). Names were converted to human gene symbols, whatever the organism studied; row order is not kept.

Column: oc8b00419.nxml--framework
Caption: the degrees of rotational freedom lost upon adsorption in different zeolite frameworks are determined (**Table 1**)  Physical Characteristics of Zeolite FrameworksFERTONMFILTLCHAKFIMORBEAFAU
Genes (5): TCFL5 C11orf65 FER FAU OPRM1
